Source: Rummagene, which extracts columns of genes from supplementary tables. Genes are given as human symbols even where the study used another organism, and not in the table's order.

Genes (31): HS6ST1, ANOS1, USP9Y, FGFR1, DVL1, BMP4, PTPN11, WDR11, NR0B1, PROKR2, CHD7, KISS1R, BBS7, SOX2, SEMA7A, HOXA4, FGF17, SRD5A2, MAP3K1, BBS1, DUSP6, SEMA3A, NR5A1, GNAS, TGFBR3, LHCGR, POLR3A, NOBOX, DMXL2, IL17RD, GPC3
Column: Table_2.xlsx-HH_data-20191025-基因1
Caption: Only 5 patients (4%) were diagnosed 6 months after birth ( Figure 1A and **Supplementary Table 2**)  Click here for additional data file

Genes (31): IL17RD, HS6ST1, MAGEL2, NR0B1, ABCD1, DMXL2, FSHR, FGFR1, CHD7, PROKR2, CDK13, GLI3, LHX4, SOX10, CFTR, ATRX, FGF8, NR5A1, DVL2, SEMA3E, WDR11, HSD3B2, KISS1R, MAP3K1, CCKBR, MEGF8, PQBP1, POR, ANOS1, SEMA3A, MED12
Column: Table_2.xlsx-HH_data-20191025-基因2
Caption: Only 5 patients (4%) were diagnosed 6 months after birth ( Figure 1A and **Supplementary Table 2**)  Click here for additional data file

Genes (14): CHD7, CREBBP, SOX2, SEMA3A, LEPR, FGF8, FAT4, NR0B1, FGFR1, SOX9, SALL1, TSPYL1, RSPO1, SEMA7A
Column: Table_2.xlsx-HH_data-20191025-基因3
Caption: Only 5 patients (4%) were diagnosed 6 months after birth ( Figure 1A and **Supplementary Table 2**)  Click here for additional data file

Genes (14): RNF216, KISS1R, FGFR1, PROKR2, TACR3, FGF17, SEMA3E, WDR11, CHD7, IL17RD, SOX2, PROK2, HS6ST1, ANOS1
Column: Table_2.xlsx-raw_data-First_gene
Caption: Only 5 patients (4%) were diagnosed 6 months after birth ( Figure 1A and **Supplementary Table 2**)  Click here for additional data file

Genes (19): SPRY4, PROKR2, CHD7, SPECC1L, HS6ST1, KISS1R, CCKBR, GLI3, FGFR1, FEZF1, SEMA3A, SOX2, TAC3, SEMA3E, IL17RD, NR0B1, TACR3, SALL1, ANOS1
Column: Table_2.xlsx-raw_data-Second_gene
Caption: Only 5 patients (4%) were diagnosed 6 months after birth ( Figure 1A and **Supplementary Table 2**)  Click here for additional data file

Genes (7): ANOS1, SEMA3A, FLRT3, FGF8, NSMF, FGFR1, HS6ST1
Column: Table_2.xlsx-raw_data-Third_gene
Caption: Only 5 patients (4%) were diagnosed 6 months after birth ( Figure 1A and **Supplementary Table 2**)  Click here for additional data file

Genes (5): FGF17, CHD7, ANOS1, PROKR2, HS6ST1
Column: fendo-13-846801.nxml--First_gene
Caption: in 24.5% of cases (23/94), and trigenic mutations in 3.2% of cases (3/94) ( **Table 3**)  Oligogenic mutations of 26 patientsSEMA3EFGFR1PROKR2IL17RDKISS1RCHD7FGF17SEMA3ASOX2HS6ST1WDR11

Genes (11): CHD7, SOX2, IL17RD, FGF17, KISS1R, FGFR1, PROKR2, SEMA3E, WDR11, SEMA3A, HS6ST1
Column: fendo-13-846801.nxml--Gene
Caption: in 24.5% of cases (23/94), and trigenic mutations in 3.2% of cases (3/94) ( **Table 3**)  Oligogenic mutations of 26 patientsSEMA3EFGFR1PROKR2IL17RDKISS1RCHD7FGF17SEMA3ASOX2HS6ST1WDR11

Genes (164): HSD3B2, CYP11B1, BMP4, LHX9, CYP21A2, FMR1, POR, MKKS, HSD17B3, AKR1C1, BBS7, PROKR2, ZFPM2, OTUD4, IL1RAPL1, WNK4, MRAP, BBS5, LHX4, DHH, ESR1, THBS4, POLR3B, HFE, AKR1B1, DMXL2, FIGLA, BBS4, ZEB1, TSPYL1, FDX1, CTCF, DMRT1, GATA4, WNT5A, CYP19A1, CYP17A1, KISS1, PNPLA6, HSD11B1, AKR1C4, PDE8B, CYB5A, STK11, CDKL5, TRIM32, DUSP6, LHCGR, CHD7, AKR1C2, BMP2, CBX2, SEMA3A, CYP11B2, CYP11A1, FGF1, TGFBR3, BMP15, TTC8, SLC11A2, NR3C1, MID1, ESR2, KCNJ5, TBX19, BSND, NR0B1, SRD5A2, GNRHR, ZFP36, PIN1, NOBOX, FSHR, FOXL2, H6PD, HOXA13, ATF3, MAP3K1, NSMF, PROK2, WDR11, HSD17B6, PROK1, BMP7, MC2R, WNT4, HSD3B1, SPRY4, ABCD1, BBS2, BBS1, AAAS, HOXA4, FGF8, PKD1, PROP1, HESX1, NNT, MAMLD1, RNF216, ARL6, NR5A1, SOX3, BNC2, CFTR, DMRT2, AR, SRY, SOX10, STAR, PSMC3IP, AMH, HS6ST1, FGFR2, HOXD13, BBS12, INSL3, ARX, HOXB6, FGFR1, AMHR2, SALL1, ANOS1, TAC3, GNRH1, PCSK1, POMC, SLC12A1, KCNJ1, DSTYK, HSD17B1, SOX2, BBS10, CLCNKB, FLRT3, HSD11B2, WNK1, IL17RD, GLI3, ATRX, LEPR, AXL, LEP, TACR3, MKRN3, SOX9, FGF17, LHX3, BBS9, SEMA7A, RSPO1, ZFY, FEZF1, KISS1R, RXFP2, GJA4, CLCNKA, OTX2, HSD17B2, POLR3A, WT1, PAX2, AKR1C3, GDF9
Column: Table_1.xlsx-Gene_list-Gene_list_of_targeted_gene_panel
Caption: development” in Pubmed. The genes included in targeted next-generation sequencing (NGS) are listed in **Supplementary Table 1**  Click here for additional data file

Paper: PMC9164197
